Paper: PMC12275893
Source: Rummagene, which extracts columns of genes from supplementary tables. Genes are given as human symbols even where the study used another organism, and not in the table's order.

Column: mmc5.xlsx-LIST-SYMBOL
Genes (188): ABRAXAS1, ABRAXAS2, ACTR2, ACTR3, AKAP8, AKAP8L, ANAPC1, ANAPC4, ANAPC5, ANAPC7, ARL8A, ATM, ATRX, BAG6, BANF1, BAZ1B, BECN1, BUB1, BUB1B, BUB3, CCNB1, CDC16, CDC23, CDC26, CDC27, CDC42, CDK5RAP2, CENPE, CEP55, CEP85, CHAMP1, CHMP1A, CHMP2A, CHMP2B, CHMP3, CHMP4B, CHMP5, CHMP6, CHMP7, CIAO1, CIAO2B, CSNK2A1, CSNK2A2, CTCF, CTNNB1, CUL3, DCTN2, DDX11, DDX3X, DIS3L2, DLGAP5, DMC1, DSCC1, DYNC1H1, DYNC1LI1, ECT2, EHMT2, EML3, EML4, ERCC2, ESCO2, ESPL1, FANCD2, FEN1, HNRNPU, HORMAD1, IK, KATNB1, KIF22, KIF23, KIF2C, KIFC1, KLHL22, KNTC1, KPNB1, M1AP, MACROH2A1, MAD1L1, MAD2L1, MAEL, MAU2, MCMBP, MEIOB, MEIOC, MKI67, MLH1, MMS19, MRE11, NAA10, NAA50, NCAPD2, NCAPD3, NCAPG2, NCAPH, NCAPH2, NDC1, NDC80, NDEL1, NIPBL, NR3C1, NTMT1, NUDC, NUF2, NUMA1, NUP37, NUP43, NUP62, P3H4, PCID2, PDCD6IP, PDS5A, PDS5B, PHB2, PLK1, PMF1, POGZ, PPP2R1A, PRC1, PSMG2, PUM1, PUM2, RACGAP1, RAD18, RAD21, RAN, RB1, RCC1, RCC2, RMDN1, RPS3, RRS1, SEH1L, SFPQ, SHOC1, SIRT2, SKA3, SLC25A5, SMARCA5, SMARCAD1, SMC1A, SMC1B, SMC2, SMC3, SMC4, SMC5, SMC6, SPC24, SPC25, SPDL1, SPICE1, SRPK1, STAG1, STAG2, STAG3, SUN1, SYCE1, SYCE2, SYCP1, SYCP2, TACC3, TEX11, TEX12, TEX14, TLK1, TLK2, TOP1, TOP2A, TOP2B, TOP3B, TPR, TRAPPC12, TRIP13, TTK, TTN, TUBG1, UBE2B, UBE2C, UBE2I, USP9X, VPS4A, VPS4B, WAPL, WRAP73, ZCWPW1, ZNF207, ZW10, ZWILCH, ZWINT
